Source: Rummagene, which extracts columns of genes from supplementary tables. Genes are given as human symbols even where the study used another organism, and not in the table's order.

Genes (11): MED7, FZD4, TET1, SEMA3F, MAP3K10, PPP2R1A, ATRX, PCLO, BPTF, CANX, CACNA1A
Column: v1.xml-Table_4-Gened

Paper: PMC9246845
